Paper: PMC5571902
Gene lists read by software from the paper's tables and supplementary files (Rummagene). Names were converted to human gene symbols, whatever the organism studied; row order is not kept.

Column: pgen.1006940.s008.xlsx-Table_S1-Unnamed_1
Caption: DISP1 that were shared by both affected siblings and fulfilled the above listed criteria (**S1 Table**)  Seven candidate variants shared by two siblings with ASD (AU072904, AU072905).Candidates with in silico evaluations are shown. D, damaging; PD, possibly damaging; T, tolerated; B, benign; H, high; M, middle; L, low; N, neutral.(XLSX)  Click here for additional data file
Genes (7): DISP1, C2CD5, NLGN1, ZBTB1, PPP2R5C, RFX1, NCAM2
